Paper: PMC5712342
Source: Rummagene, which extracts columns of genes from supplementary tables. Genes are given as human symbols even where the study used another organism, and not in the table's order.

Column: fcimb-07-00484.nxml--Gene_symbol
Caption: eluted in 60 μl nuclease-free H2O (Sigma-Aldrich) and stored at −80°C until reverse transcription. 0.**1**  List of primer sequences used for qRT-PCRIL18ILBIL12p40IL10IL1RAPPIATLR2TLR4TNF
Genes (6): TNF, IL18, TLR4, IL10, TLR2, PPIA
